Source: Rummagene, which extracts columns of genes from supplementary tables. Genes are given as human symbols even where the study used another organism, and not in the table's order.

Genes (1869): TRIM15 ACSS1 ERICH1 HSPG2 TXLNA NXN COMMD3 BIRC6 FUT5 DTWD2 TRIM62 MMP9 FANCE MUCL3 GLI3 RAB37 SFRP1 CRYL1 ZNF423 HOXA4 ACP7 QTRT1 UPK1A FAM167A ZNF518B PEX5L IFFO2 PSMA6 RXRA CUX2 SOX7 NKX6-3 PREX1 TARS3 RFTN1 ATRNL1 RBX1 PSME2 MIS18A USP53 MRPS9 WNT5A SCMH1 NGF SH3TC1 ZDHHC19 ENHO RCVRN CSMD1 TLR5 STK24 PPM1K CDC34 MTCL3 FOXN4 ZNF607 PXDN LRFN1 COTL1 RAB3B ARHGEF3 HPCAL4 SLC24A4 NANOS3 ICAM5 RAB33B SMUG1 ZNF470 ZNF823 GNG2 ABRAXAS1 NTAQ1 OGFRL1 DBNDD1 CCDC6 SACS SEPHS2 RBFOX3 GPX6 COQ3 HES2 WIPI1 TEFM TENT4A MIGA1 FAM47E CHN2 PDXK TRABD2A USP12 GEMIN5 CDK5R1 CYP26B1 SRSF11 KATNBL1 TBCD URAD PHRF1 ZNF474 SPOCK1 FAXC BTNL9 DPP10 CNP TRIM40 NOSIP CYP46A1 MGAT5 CCKAR RNF213 ZNF7 COL9A2 TSPAN5 DCP1B ZNF34 ACTG1 SALL2 TMEM168 AKT2 HEATR9 RSBN1 KIFC1 KCNK5 FAM241A TBX6 HLA-DOA TAS2R16 ERF PDE7A STX7 ORAI3 ENPP6 TTLL3 FURIN MEGF6 TNRC18 MTR CTSF GLRX5 CHST11 CNOT2 TUBB NANP PON3 SMIM3 TFAP2B MAP1LC3B2 NALCN TRIM56 BLOC1S5 ARID3A ILDR2 CDH11 CHPF2 LHX1 ADAMTS20 SRL NEMF KIAA0513 SNX9 NEURL1 TRIB1 LRBA SLIT3 OR5C1 NUFIP2 CRABP1 RHPN2 EML2 FBRSL1 RPS6KB2 CBY2 TOMM34 ANKRD39 UBASH3B SERGEF KDM4A UNC119B APEH LMX1A UBE2F UST NOTCH4 WHAMM WNT2B TIMP2 ALOX12B GATA5 PRKCH TAL1 DENND1C UNC5D ALG6 CDX1 KIF5C TPBG HS3ST3A1 ZNF284 AKAP12 INPP5E FLOT1 SNX24 STX18 ACTA1 GOLGB1 SLC25A20 CDH4 E2F3 KDM3B ADCY2 TMEM154 CFI LY6G6C PPP4R2 ZDHHC12 MGARP SRSF6 TEX2 COL24A1 HERPUD2 ZNF362 PI4K2B SATB2 CDKAL1 CTTNBP2NL PROSER2 DOCK1 SLMAP CRTAC1 DDAH1 CBX8 R3HCC1L SLC9A3 CHD9 PRKAG2 NEUROD2 FHOD1 RFX4 TRIM8 PARVB ETV6 MRPL23 THSD7B MACROD1 RBM20 ZBTB38 SCAND3 HKDC1 ERICH6 PLPP4 DIRAS1 SORT1 CEACAM7 ZNF773 TMEM65 TMED4 ARK2C MAPK11 CLIC4 ADCYAP1R1 ACTN2 NFE2L3 OTUD3 USP45 HAPSTR1 EPCAM ADAMTS2 RASAL3 NPHP4 UGCG SIDT1 PAX6 TCN2 GPATCH1 VAMP2 UFM1 WNK2 TMEM120A CYP2R1 GMDS FAM151B CCDC183 GLIS1 TTC4 DRC7 TUBGCP2 ZNF737 OTX1 LMO4 RNF222 SLC25A47 SLFN13 HLA-DMB MPHOSPH8 EXTL3 HLA-DQB2 ELAPOR2 MAST1 KRABD3 CSGALNACT2 KATNB1 PITRM1 ACVRL1 MED4 TRPM5 LRRC56 STUB1 HOXA9 PER2 LRCH3 ZNF831 KCNN2 FOXQ1 PLD6 GABRB1 ZNF256 PRDM11 ANKRD24 SERTAD2 CD7 ESRP2 ZNF69 NSUN4 NSMCE1 IFITM1 ZNF574 STAC DIP2C NINJ2 SLC4A7 GABRG3 POU3F2 SLC17A6 MT2A ZNF354C ZIK1 SLC43A2 OLFML3 MUC21 SLC1A1 INTS15 TKTL2 COL9A3 KCNK13 SMC3 SLC38A6 NUCKS1 SACK1H TMA16 SAC3D1 C12orf43 DENND3 DHRS7B ZBTB9 KRT19 RAB12 CDK19 IFT38 CELF2 TBR1 PGAM2 MAST3 COQ10B FBN1 KAT7 CBX7 CNKSR3 GSR PAG1 SPICE1 CD163L1 CCNT1 TRIM31 SLC7A5 ARHGAP35 INTS1 ANKRD52 RAB43 TTYH3 AASS LMTK2 TNFRSF10C YPEL4 RAF1 VWF SYT16 WDR48 ANKRD11 CCDC85A CAMSAP1 MAP3K9 HIF3A PDCL3 PEX12 CPXM2 PLXND1 MDC1 IGDCC4 MEIG1 SHANK3 GSK3A BRD4 GJB2 PRKCA GDF6 MYO7B RAB3GAP1 CPT2 ALDH3B2 SH3PXD2B ENPP7 RSL1D1 ZC3H12C NCOA5 UNC93B1 HECA TBX2 ZBTB41 TPX2 LIPE CBLN1 DNAJB6 DPYSL3 DGKI SLC22A11 SPAG17 AMZ1 HSF1 ZCCHC14 P3H3 ALDH1A3 CDC42EP3 CYP4V2 DENND2B ARHGAP18 ARMC7 SCLT1 SNED1 BICDL2 IL3 C6orf132 CHD1L PHC3 AFG3L2 NTF3 ESD RETREG1 CRIP2 PARD3 STAMBPL1 ZC3H3 TGFBI SELENOK NEK10 CLN5 TNXB UPF1 EPS15 FIGN C12orf57 OR2T11 SLC12A7 PTPRN PCSK4 CREB5 AK7 SLC9A8 TNNC2 ZNF114 FCRL3 DLX3 KLHL14 RAB11B VTI1A WDR90 CD164L2 PTGDR TNRC6A LMOD1 ERP44 CREB3L2 MTHFD2L PRDM13 EBF3 EPHA10 FMN2 RFX7 PALD1 DNAH17 ANO10 SERTAD3 AACS RCBTB1 TMPRSS9 ZNF254 ZNF552 SLC22A8 SCUBE3 REV3L PRTN3 CFAP36 CLEC3B GABARAPL1 ODAD1 SHC2 ETF1 SLC1A7 CCL17 ZBTB45 MYG1 RBM4B DBH TUBB1 RPS6KL1 ZFP62 RBAK FSCN1 ZNF287 SLC35F6 ADGRL3 FAF2 ZNF697 KNCN COMP STAG1 IPO13 BCL6 STK10 TRIM29 PLCE1 SNU13 AP1M2 TGOLN2 SENP5 RIPK2 SLC27A1 HDLBP SLC24A3 APOC2 PAPPA PAQR5 PAQR9 BRD1 POLR3D HECW1 NME6 TRAM1L1 LGALS3 TSNARE1 SMPD3 FCRLB PSMF1 IVNS1ABP YWHAQ USP18 GATA4 KLHL38 SND1 BAZ2A ZSCAN21 H1-8 PLSCR3 RASL11B CXXC5 IGDCC3 SBSPON KLHL26 SFRP2 TBX18 ZDHHC5 SYNDIG1 TLE1 DRD4 SUCLA2 FOXK1 HOXA7 UBE2D1 KCNA3 DEGS2 GUCA1A PTH1R MVB12B BARX1 TAMALIN GGT7 USP29 INPP5A INMT LRMDA TMEM132C GALNT18 QTGAL ZGLP1 UBXN7 BMERB1 PDE7B CAMSAP2 RIMS3 FAT4 GOLIM4 BPIFC TM7SF2 RICTOR RNASEH2C METTL27 SPTBN1 NUDT16 DAPK3 PRKCZ PEAK3 WBP4 CDC73 DCAF7 INTS3 GOLGA3 RIPOR2 CCDC136 TSPAN31 LDLRAP1 SLC17A5 CLIP3 JCAD RBP4 PKD2L2 ATP1B3 TMEM39A HOXB13 KLHL29 CCK BIK CCDC40 TINAGL1 NTN1 MMP21 FRMD5 KLF10 GJA1 ZNF660 LBX1 ZNF691 OR12D3 HACD1 WAPL PLEKHO1 CCP110 TET1 IGF2BP3 ST14 KLHDC4 ID2 UBXN1 AKR7A3 EVX1 CUL1 OVOL1 PBX4 MDGA1 KLHL24 SLC49A3 ZNHIT3 RANBP10 EFHD2 ACSL1 DPY30 LIN28A EIF4A1 PCCB SLC16A9 WDR54 NID1 COBL RAB40C CDK2AP1 C1QL1 FRG1 TNFAIP6 ZNF217 RND3 RWDD2B PROZ ELFN1 YARS2 SLC9D1 NMT1 RBM5 SLC44A4 CCIN ANO7 OXCT1 MAP3K6 SRMS SLC39A8 ZNF410 ZNF354B CACNA2D4 VWA5B2 DDX51 HS6ST1 LRP6 RCN1 HAPLN4 CLPTM1L SLC6A1 KLHL6 PAGR1 FEV DDC ACSM1 WASF3 H1-0 CAND1 FAT2 PIN1 AJUBA LOXL1 MARCHF11 USP15 OR1F1 AP2A2 CERK ADAP1 ZNF578 SAFB2 RASA3 SH3BP5L BLK TRAF4 CLEC16A YIF1A SMDT1 CHMP4C CALCB PYCR2 MYO1E LIPF ZNF800 SGIP1 MISO1 RBM12B PAX1 RNF2 ZNF300 IFITM5 TM7SF3 TCF7L1 SEMA5B EN1 FZD3 GASK1A GNAL ARHGEF10 GPAT4 S100P PHOX2A MRPS7 PTPN21 IPO4 MAD2L1 ZFHX4 RNF157 TUBA8 ABL1 TMEM52 MAP3K12 ZKSCAN7 TNK1 VPS11 TC2N TMEM184C GLRX3 ADARB2 SRC LMF1 H3-5 PDX1 BTBD3 HTT RAC3 NUP214 DLEU7 GNPNAT1 NPEPPS CDKL2 HEBP2 OLIG2 CPA1 ACSBG2 PRIM2 CENPC CROCC ING5 RPL39L ILF2 TRIM65 CA13 SNX31 LAMB1 PPIH MYT1L BSND SPAG7 SBF1 GIPC3 GDAP1L1 DKK4 SLIT2 PPFIA3 DAAM2 FBXL17 PRR35 DAB2IP ZNF558 COL15A1 STC2 PRRC2A IRX1 COMMD1 RUNX1 WASHC3 VAC14 SLC26A2 PLCH2 SLC25A10 TENT5A COPS4 TXNRD1 RBFA ACTL8 ZHX3 FOXS1 NAXD STXBP4 ZNF540 ATF1 HAAO ENDOD1 YJU2B KCNAB3 LGR6 PPL HECW2 VAX2 PPM1L ATR POU5F1 COQ8A TGM1 TRIM61 KRT35 PCGF3 HSPA1L ILDR1 PGRMC2 TDRD9 TRERF1 TMEM232 PDGFB HEYL USP54 HOXB7 ZC3H4 SYNE3 TM4SF5 MTCL2 CRIM1 LHFPL7 UBA2 CEP295 NFIX ATCAY CD8A LBP GRK7 WBP1 ELF5 DHX15 TUFM DOC2A ZNF763 ATP10A USP49 EPAS1 FLRT2 USP39 TRRAP LRRC8C FBXO6 ARVCF OXR1 PMM1 ARHGAP31 REXO1 DSCAML1 ZBTB2 IQGAP2 YBX1 DHRS7 TMEM132E METTL16 CPLX1 PFN4 BRD10 HSD17B4 CYB5R2 SYNJ2 CCN5 TNP1 GTF2F2 DACT2 ALPL BCL9 SYCP2 SLC7A1 DOCK4 COL4A1 ALOX5 PGGT1B KDM4B DDX60 SLC35A5 SNRNP27 IARS2 UBR3 PEAR1 RPF2 ZZEF1 GARIN5B CHD6 PTDSS2 H6PD TBPL1 NME5 CCNF MEGF11 GALNTL6 GALR1 NXPH3 PLBD1 UNC5C MYO16 KCNG4 GRID1 HDIP1 PSD2 EPB41L3 PRPH MTMR6 FAM167B ARHGAP10 KLHL40 ZNF629 ADSS2 TENM2 TESK2 ALX3 ATP6V0C MRPS27 OSTN CAPN12 ATG9B MYH10 FEZF2 FOXP1 CRTC2 MCPH1 NAT16 CPNE2 C1orf21 CSNK1G1 USP36 C11orf91 DRD1 GALNT2 PLEKHG4B MRPS23 JAKMIP3 SRGAP1 KCNJ5 POMGNT2 LHFPL6 SOX1 TECR GP9 IFIT5 NSMCE2 FBXL19 DERA VEZT PDGFRA DNAAF5 SPSB4 CIAO3 FANCF NELFE SPACA3 LY6G5C ADGRF4 RPH3AL CPXM1 DYNC2I1 TMED3 KLF14 CCDC33 RING1 KRCC1 RCAN3 FAT1 GOLGA8A GDF15 SSR1 COXFA4L2 DIS3L IRS2 RHCG CLIC1 STT3B PENK MYO1A ZNF485 PARM1 SLC6A11 CEP192 HMGN4 PFKP PLEKHA7 GALNT11 CEP72 GRTP1 KLF11 DHCR24 CWF19L1 AKAP8L METRNL NAA30 TXLNB TNFSF9 ANLN EVA1A HMX3 NDST2 CARM1 EVL HHIPL2 KCNK4 VPS18 ZNF836 BRCA2 MND1 ABHD5 LNPK BRK1 TOLLIP PNPLA2 BMAL2 NFATC4 DNAJC14 ZNF366 SLC22A16 CFTR ABCA7 FOSL2 ATOH7 PLVAP ZNF394 CCDC83 GUSB AK1 ZNF48 CTNND2 FRMD6 C5orf46 NRF1 MICA HCAR3 CDH22 SDR16C5 SLCO6A1 MORC1 TRIM52 AKNAD1 CCND1 UNCX KLK4 COPZ1 HOXC9 ARID5B PHLDB3 PKD2L1 TMEM132D GRIK4 IRS1 SLC1A2 SIK1 SPATA20 DDX23 DDX55 PCGF5 HDHD2 XKR4 SLC10A6 EMP3 NPY1R GPR83 HIP1R AKAP5 CCDC71 TMCO6 WNT11 PRDM1 PPP1R3G ASAP1 IL11RA IREB2 RNF145 PPP5C VIT GATAD2A COL18A1 ARMH3 ROR2 BPNT1 PLEKHH3 KCNJ10 ONECUT1 ABHD16A EBF2 STING1 LIX1 PRM1 FEZ1 HGFAC TMCO4 HOXD11 NRN1 AKAP6 MYO1H SORCS2 HCN3 FAM171B TBKBP1 HSPB1 HTR5A CYP2A6 DDX50 ISL2 TUB PIP OGFR AVP CALHM3 HAND1 CPNE9 APC2 LEO1 AHNAK2 AHSA1 APOE C1QTNF12 GFUS EFNB2 OTUD7B MAML3 KLRG2 MGP ADAMTSL3 ITGA2 TRAP1 C1orf216 CARMIL1 ZSCAN12 ATP8B3 ZNF880 ZNF606 KDF1 BLVRA LAPTM4A WNT8B TMEM209 SDK1 TTC38 CRB2 JARID2 MARCHF3 GJD4 SERPINB1 ZNF516 ARID5A MBLAC2 DOP1A SNAP47 SPRED1 TRAF7 PDE4DIP DCTPP1 VWC2 TECPR2 HGD TCERG1L MOGAT1 H4C16 DVL1 SLC16A5 PLK4 EGR1 OR12D2 PPP1R3B STK32C EFNA5 MGMT TLX1 ZNF843 WDR97 HMGN2 SAMTOR GPR142 RAB40B CAMLG KCNMB4 EIF4G3 SETD7 RAN FAM120B ARHGAP22 H2AC11 ALCAM ADAMTS12 SRSF12 FADD ZFTRAF1 ABTB2 EFCC1 DAZL CRLF1 BOP1 ZNF718 RP1L1 TUBA1C GAS7 CIITA COLEC12 FARP1 SKIC2 OPCML SGMS1 GLS2 RPS15 DIDO1 PEX14 SELP KAT6B SFT2D3 GCHFR PPP6R2 VPS52 TOP1MT CCDC92 ARHGAP45 DPF3 B3GNT7 BATF3 MISP MMADHC RNF187 GHRH LMNB1 ALX4 GNG7 FAM89A IER2 SSB VSX2 IGHMBP2 REL DUSP4 OR5H2 STMP1 RBPJL ARHGDIB TMED2 SLC8A2 EXOC2 LIMD2 ZNF536 NPB MNT RBM22 TEP1 THSD7A ARID2 RSPO3 KIFC2 DHDH SYT17 RAB1B ZBTB44 IFI16 LETM1 ACER1 TTBK1 GBX1 SEL1L COPRS MOGAT3 SYNGAP1 LATS2 HDAC4 PANK4 TXNDC15 TEX19 PLXNA1 ZNF593 KPNA3 TPGS1 NRBP2 WDR5B LRP1 GP5 TPM4 EPO KLF12 FBXL16 KNDC1 BORCS5 RTN4RL2 ALLC GCAT SLC26A3 LPCAT1 BSX OSTC ZFPM1 RAI1 GUCA1B AMN CCDC102A ADRA1D MARCHF9 SRFBP1 SAMHD1 CCDC124 FABP9 SLC6A17 FAM181B EXOC3 PTPRZ1 HMCN1 EEF2K KRT82 IGF1R RBM47 HLA-C KRTAP9-2 CCDC13 KCNK12 HOXD12 SKI CACNG8 ZFAND6 MX1 PPP2R5E FOXH1 PUS7 CPE GOLGA4 ZNF543 KIAA1549L IL17F ABCA13 MAPRE3 HCRTR1 PRKACA TRIM44 MOXD1 TMCC3 MFSD6 EXOC4 SNTB2 KCNG2 HERC2 CAMTA1 GPR141 SERF2 TADA1 PCNX2 SS18L1 VPS26B MUC2 PEF1 TPRKB PLEKHA1 SLC25A35 MRPL27 PARS2 AEBP1 TEX26 BIN2 BTG2 TMEM82 ADAMTS17 MAP4K3 TRIO JPH1 CEACAM6 CALHM1 BRPF3 TRIP11 RASSF9 EEPD1 R3HDM2 CDADC1 ESPN SP6 NQO2 TNS1 SLC6A3 IGFBP4 ERC2 ANKRD33B ZNF283 KLF15 DDI2 STAC3 PAQR7 NAGLU RINL CLDN1 AP5Z1 SLC24A1 NKX6-2 FAM228A RFLNB TMEM243 RPRM KANSL1L CPN1 HTR1B MX2 DLK1 TCHH NSD3 C1QL4 TTC7B SLC2A10 SP3 GPC1 PEBP4 NPR1 GRHL1 JMJD8 KLHDC7B ASB2 MTMR12 ST3GAL5 MMP17 NRM HOXC8 KRT8 UACA CNTNAP2 CACNA1E MACROH2A2 SFMBT2 ARL6IP5 CALM1 RIMBP2 UBE3C PLA2G4E SLC51A CFAP74 YTHDF1 BTAF1 WRAP73 FMNL2 NR2E1 CTR9 GREM1 TAS2R38 TNR SCT TDRP SLX4 MLXIP HOXC4 MT1E LAMP1 CABIN1 ALAD SCLY AGAP2 CAPN15 COX6A1 FKBP8 SLC16A11 TAF3 EPHB6 PIAS4 GPR25 HIVEP2 IL12A GALNT17 CAPN8 ADAMTS15 SERINC4 MYO1G PXDNL RNPC3 ARF3 SH3RF3 ZNF83 NCK1 CHST2 ZNF615 MFSD2B FOXA3 TBC1D16 KIF21B DPP4 SEL1L3 TTLL6 PARVA ZNF480 DPF2 CHST15 CRYGN WIF1 HTR1E NOC2L KEL PDS5B SGTA RTP4 GNPDA1 THBS2 HOXB9 NDUFA12 BIN3 DHX34 CNPY1 LIMD1 ABRA BMP6 SNX29 CRTAM CDC42BPB FAM171A1 BMPR1A RSPH6A SH3BP4 KCNE1 WDR37 DMRT3 HPCA IL22RA1 TYK2 TMEM181 C1orf174 EIPR1 TRAPPC12 RUFY3 HLA-G DZIP1L EXD3 FTH1 RPS6KA2 PLSCR1 PLA2G2E SCGB1D4 SOX21 PDE12 LRP1B KLF5 TMEM175 CHPT1 RHOU ZFYVE28 TENM4 EMILIN2 PCDHB16 CFAP251 ZNF71 GAREM2 SFSWAP TNFRSF8 C10orf95 SLC30A10 SH2D7 ATP6V1B1 NLRC4 RHOBTB3 ZFP28 VCP THY1 TENT5B C18orf21 SGMS2 B4GALT7 TLCD3A SELENOV ITGB8 PLEKHM2 LRATD1 FOXA1 EVI5 MRGPRX1 ARFGEF2 CFAP77 MIGA2 SLCO2A1 SLC4A11 BTBD19 ARNT2 C9orf40 BAHCC1 CACNA2D1 UVRAG TTC7A COL23A1 LYPD6 RPS9 ZNF808 ZNF616 TACC3 SMIM24 CCNP LIF JADE2 FAM180A ZSCAN25 LRP10 TBC1D8 FGD5 HMX2 SCIN KSR1 KRT32 TBC1D13 H1-7 STAB1 DNAJC6 PLAC9 RAB32 ST8SIA6 PPP2R5A ARG2 APCDD1L PSMD8 UBXN10 CHCHD6 CCDC85C MT1X STT3A SOX13 PRKAA2 GLI2 BAIAP3 CYP3A7 DNAH2 SYDE1 IPO5 OTOF EPHX1 ZNF684 NDUFA11 SIX4 RHOF GBE1 SLC6A19 KCNE4 GALNT6 ANGPTL6 NSF ADAMTS9 USP43 SSU72 TMEM196 OR2C1 CYRIB RERG PIGH ECE1 PACSIN1 BRAT1 ZNF670 CHMP6 LRRC58 RAB2A POLM TOPORS MYO5C ZNF251 PRLH KCNJ12 FUT1 NXPE1 CAVIN1 SPTBN2 NTN4 AGXT SLC25A30 ADI1 UNKL VSTM2L TUBGCP3 CA14 EPHX2 CD6 C1QA ANKRD34C PIP4K2A HMGB1 ADM BRD3 TCF23 AFG1L SLC2A4 THSD4 SSH1 NOL10 MAFK SAMD14 NCAN ECEL1 SRM EXOC8 OTOP3 MTNR1A SCN7A DDAH2 KLHL42 CMC1 HMSD GPR31 TRHDE TUBA3D MORN1 BHLHA9 BARX2 CFB GALNS ZKSCAN2 SBNO2 CWF19L2 DPPA5 UAP1 STRA8 ZNF26 FGF18 HS3ST6 DNAJC13 LRRFIP1 TWIST2 ZNF454 SEMA5A PINK1 SRP68 CPLANE1 CDIP1 PLEKHF1 ALKAL1 RGS7BP DIPK1B NTM LHFPL2 EHBP1L1 PITX1 HNF1A ATAT1 DNPEP SLC2A14 SHANK2 ASAH2B MAGI2 RPS23 GTF3A AHRR GRIN2B FOXK2 OMA1 ZFR2 MAFA YTHDF2 RRP15 ITGAE KLHDC10 CCNI2 MRGPRD SLC12A8 TTBK2 DOT1L SRF EGR3 RAD51B KCNS3 ABCC12 COL6A1 ARC COPS9 CHID1 FHOD3 PRRT1 EEFSEC BMI1 LSM4 SLC68A1 TSHZ1 PRPF19 DCP2 CHST1 ELMO1 NCLN B4GALNT4 POFUT3 RAB36 DYNC1H1 EPRS1 SOBP OTX2 ZNF575 OR6B3 CAPZB RSPH9 ARHGAP15 CLDND2 RASGEF1C ZNF778 KRT6A STXBP3 MEGF8 NUBP1 DNAH10 GUCY1A2 ZNF177 NOLC1 SLC15A4 KRT77 BPI ARL4D CCL28 RPS26 XKR3 CLDN6 ALOX15 KCNK3 FAM50B LRCH4 SLC2A7 ADCY1 FOXB1 SLC41A3 AGRN SHROOM1 CREB3L1 LHX8 SGPP2 RRP36 RELB PLA2G4D GJA3 PHYH ARSI FRMD4A C4orf50 MMEL1 MLLT3 CRACDL PABPC1 KCNT1 GADD45B NFAM1
Column: 13287_2018_1118_MOESM3_ESM.xlsx-myoblasts_autosomes-UCSC_REFGENE_NAME
Caption: had significant differences, in methylation between women and men (Fig. 2a and Additional file **3**)  DNA methylation data from the Infinium HumanMethylation450K BeadChip (Illumina) from 13 women and 13 men. Different Excel sheets correspond to different comparison, i.e. myoblasts (women vs. men), myotubes (women vs. men), women (myoblasts vs. myotubes) and men (myoblasts vs. myotubes). (XLSX 1020 kb)

Genes (1622): IL36G CROCC RXRB XPO1 RPS6KA2 CCK SLC12A8 GINS4 COX20 UNC119B PRR35 MRPL48 CYP2A6 AAAS IGF2R OSTN OTX1 ZNF391 DHRS7 POU3F3 SIX2 PRICKLE2 ABI2 CDH1 PTH1R HMG20A EFNA2 SOCS1 FBXO47 ZNF787 MTA1 SHISA7 IFNGR2 YARS2 ST14 GUCY2D ZNF572 CACNA1E IRF2 FAT1 SACK1C ARSG ACVRL1 MCOLN3 OBSL1 COL9A2 SSH1 TIPE2 RILP GNAI2 CPNE8 SOCS2 MMP14 POM121L2 GDF6 ASCL2 CSPG4 ERICH6 C6orf118 RCBTB2 STEAP4 RFLNA PLEKHH1 TMEM114 NSRP1 USP29 KCNB1 THBS2 PPP1R14A TNS1 CD1D ARHGEF16 NHSL1 PPP1R26 INPP5A ANKRD36B WBP2 JOSD1 SNAPC1 MYO10 SP6 RFTN1 RNF19A NOP58 ERC2 TM4SF1 IDH2 NUAK1 NOC4L IQSEC3 IGHMBP2 TLL2 FHAD1 TENT5B MGMT SLC26A1 MC4R SEMA5B SRRM3 ARHGAP22 HLA-DQB2 CATSPERZ LEO1 ZSCAN16 TBC1D8 TRIM61 TFCP2 ZMYM6 TUBA1C PLPP4 SLC6A1 STK3 IL17D FLT1 NELFB IL11RA H4C7 SDK1 TRIQK KRT33B ATAT1 ATP2C2 HIP1 MAML3 COA1 BMPR2 MIF4GD VPS52 EPHA8 NFAM1 SH2D4B CNPY1 MEIG1 HNF1A DNAH10 OCLN MISP JARID2 EEF2K BNIP2 TMEM150B ATP9B CST1 VWF CPT2 UNCX SPIRE2 UVSSA CALR SH2B2 NKX2-2 LIMD2 FRMD4A YES1 RBM22 KRT8 SHC2 UBE2E2 DAB1 NFATC2IP MFSD6 ISM1 LCP1 APOC2 JAM3 RPS9 MACROD1 TOM1L1 ARSI TOP6BL ACTG1 MOB3C GPC5 CIBAR1 NSUN6 TMEM18 TIAM2 CHRNA2 LRMDA BTNL9 PLEKHG4B C1QTNF4 GULP1 FBXL19 SOX13 TOLLIP AGBL4 FAM89A SND1 GIMAP7 SRRM2 FXYD4 ERCC4 FKBP8 SVEP1 NEUROD1 WDR70 ZNF766 TIGAR FAM184B RPS16 EPHA1 POGK NEFL PGCKA1 AMN ANKFN1 SEL1L3 JAM2 NME6 QTGAL ZNF69 RNF144A PARVB MAST3 VAX2 GPR31 MAFK CCDC57 NAP1L4 STIM1 HSPBAP1 ADCYAP1R1 SLC2A7 ZNF177 KLHL2 ZNF665 NLGN2 COMP AP4E1 CIMAP1D SLC1A1 CCDC127 PITX1 PEAK3 ATF1 XKR3 KANSL1L TBPL1 RAB2A FAM90A1 SLC9A8 SELP RHOV NLRC4 STPG1 TCF25 NPM3 MEX3D CCDC146 COX7C THY1 BARHL2 UGCG CRTAC1 ZNF300 ADAMTSL5 ZNF649 TMEM209 CELF2 DNAJC10 BPI TNFRSF10D ANKRD33B KIF5B ADAMTS2 CYP4V2 ACSS1 NPY1R ALDH1A3 PDZRN3 DDOST SH3RF1 EBF2 MYC NPR1 GZMB GDAP1L1 RMDN2 NID2 DIS3L2 EXD3 SP140 EFHD2 HMGN4 MAN2B2 CLASRP GNA13 HDGFL1 TMEM132E SPSB4 CCDC33 SSU72 GUCA2A CALHM3 DCAF5 SALL3 MAK16 TMCC3 DVL2 ZC3H4 KIF3C TBL2 UROS LMAN1 HLF PRPH FAM209B KIF21B CCDC6 FOXH1 FYCO1 CFAP45 CEACAM7 C11orf91 DUSP26 RAB19 TSPAN5 ABCA13 NCK1 PDE6D LRP11 LDLRAP1 H1-4 REEP6 SLC35B4 FMNL2 GBX1 LRRC34 COPS6 AP1M2 SRC CHST5 KIF26B NSUN7 NAT16 RAB30 PRKG1 DLG5 LRP1B SPEN SOBP TRMU TMEM201 EDEM1 NFIL3 NIPAL4 PDE3A KLF11 SLC51A MARF1 SNIP1 LHX8 JMJD8 EFCC1 ASPRV1 DAAM2 BCAR3 PKD2L1 ANO7 YAE1 AEBP1 NINJ2 SSR1 RPS19BP1 GAREM2 NKX6-1 NKAIN2 TIGD2 KRABD3 TRIM26 ZNF773 FAM162A CDC42BPB COL4A1 SIDT1 ANGPTL6 GPR153 ZDHHC19 MTG2 TRIP10 WNT11 AGPAT4 BEAN1 CNTNAP2 MEX3C ARG1 PDCL3 LHFPL3 MYLK4 PLOD3 SH3PXD2B KHDC1 C1QA TPM4 MICA HAAO CFAP92 DDX10 SCN4A MTHFD1L MX2 PLCG2 TLE1 SRSF6 LRP1 CACNA2D4 NDFIP1 MRPS22 ARHGAP35 APOE INPP5E FRMPD1 FBRSL1 NFIX ZNF324 ATP1B2 SLC15A4 C1orf56 DTWD2 CRABP1 CCNE2 USP12 RXRA ACSBG2 CRAMP1 KXD1 RIMS3 TECR DRD4 MLXIP MRPS26 CHD5 VDAC1 ZNF24 CSE1L DNAL1 ARHGAP18 ADAMTS12 SNRPA1 ZCCHC14 BCL9L KLK4 SGCB SHANK2 TRIM27 MELK ARL4C TNK1 ADAMTS5 BARX1 ADCY2 PSME4 ANTXRL RND3 DPF3 TIMELESS USP36 ADM LTO1 ZFP3 MEFV KRTAP9-2 ALDH3B2 RBM44 IFTAP TNF IDNK RYR2 ZCCHC24 FGF11 RRAS C11orf16 ARNT2 KRT12 COA7 WDR90 MEIOC SLC30A1 TSPEAR TMEM132C CHRNA7 PXDN FNDC11 VXN DIXDC1 NMNAT2 NXN RAET1G TUB R3HDM2 SBF1 ADGRD1 ZMYM4 COG7 TRAF7 HECTD1 PKD2L2 GTF3A DOCK4 ZC3H3 GADD45GIP1 RUFY1 SNX29 ATG14 CSMD2 PDZD8 VAC14 CBX8 FOSL1 GRIN2B ZNF836 POMK PPTC7 ING5 LDB1 TRAPPC12 ZMIZ1 MAP1LC3A SH3BP4 CHD7 BHLHA9 BAHCC1 KRT77 KIF6 SLC28A3 KRTAP4-2 ID2 TMEM229A LIPE ZCCHC2 GATA4 PHACTR3 GMPR BRCA2 RAB37 RAPGEF2 ZFYVE28 BCL7B TMEM267 REEP5 DHRS7B TNRC6A NEK5 OTUD7B TXLNB SLMAP CLEC3B STARD3NL ARMH3 ADAMTS9 BTBD3 EHBP1L1 KIN DEGS2 C12orf43 SPG7 UCKL1 GPR6 HHEX NKX3-2 KRT75 TFAP2B WTIP SNX31 SLC44A4 ODF1 PHB1 CCDC85A WNT5A NFE2L3 ZNF675 FOXE1 CLIC1 PPEF2 PER1 HOXC4 APCDD1L NFIC DIP2C ZSCAN12 CAMSAP1 SHISA6 UST CARD14 RPH3AL TRIM29 OGFRL1 C10orf95 TGFBI ADGRB2 SLCO6A1 TMEM161B SLC1A2 DEFB135 GAK CCDC159 GSTA4 COQ5 ULBP3 TSNARE1 RASAL3 JAG1 GP5 ZNF408 EPHA10 TNFRSF4 ARFGEF1 HPX NTAN1 MNAT1 NXPH3 COL5A1 SALL2 SLURP1 FANCC SNW1 KIFC1 SLC30A10 SNTB2 CHST1 KCTD3 NUP93 TEX26 EP400 RPRM OXR1 SUDS3 PEX14 CATIP TGM1 SOAT1 EFNB3 TMEM168 RPL37 AVPR1B IPO13 OGFOD2 IL17F SMIM24 LMOD3 KLHDC7B NRBP1 PDRG1 PDE4DIP ITGA9 GPR37L1 QRICH2 CIMAP3 MYO1D LMOD1 TOR1B CPSF6 ARGFX NEK10 MRPS31 SLC24A1 CHCT1 CPLANE1 WDR74 TRRAP GPR135 OLFM3 C19orf25 CYSTM1 GAPDH CIITA RSPO2 GMFB KLF5 PIK3CD NR2E1 GABARAPL1 EMSY TIGIT DPPA5 EFR3A CS CRISPLD2 NMS SNAP47 OR1F1 TRIM31 IFFO2 PLRG1 TAL1 CCDC89 JAKMIP3 LRRC56 LHX1 ATG9B GABRB1 KCNT1 LMO7 FUCA1 ASCC3 SH3BP5L ZDHHC2 KRTAP19-2 TMEM266 EEF1A1 RBM47 ZNF423 EFNA3 ACTR10 NUMA1 FZD2 ZBTB5 HSPA1L KCTD16 EFHC1 HPD ZNF648 RMI1 CNOT3 DOCK2 RNF157 UTS2B SIK2 BCL3 GALNT18 JAK1 TERF2 CMPK2 HEXIM2 SFXN2 CCNG2 FAM20C GGT7 FAAP24 SNTN PLXND1 PLEKHG7 MTHFR TRAP1 GRTP1 NGF NDUFA11 KHDRBS1 GLS ZBTB44 SH3TC1 CLPX FRYL FAM50B HIVEP2 PAQR7 TUBB1 POFUT4 SERTAD2 ABCA7 GRK2 ZNF202 DNAH2 VTI1A USP47 LTBP1 MYH9 OTOF NRP1 COMMD2 TMEM63B TSHZ1 LAG3 RBFA FFAR2 PRSS22 STK33 SHANK3 PCDHB2 UNC93B1 RPP21 ZNF487 RBAK HOXD11 ALOX15 TNXB TMEM59L SDC2 TMEM82 CRISPLD1 NTPCR ZNF607 KCNH4 CRX TEP1 DHCR24 CYRIB RBM5 GSTA1 RTP4 FYN CLYBL PROS1 RESF1 PEA15 HOXB4 ARHGEF10 MCU CFAP58 MLNR PIP CHID1 CDK2AP1 SRMS FEZ1 COL8A2 CALML3 CRLF1 PCDHB1 ONECUT3 HHIPL2 FZD3 MTHFD2L MBD3 PLCE1 CABP7 SLC18A2 STK39 SLC25A47 ZNF454 PDSS2 CPLX1 MMP9 B4GALT7 ZNF282 KLHDC4 PDCL2 CLINT1 ABRACL PTTG1 RNF169 EPHB3 MTSS1 CHST15 TMEM232 TRIM62 EMB ERAL1 ZNF217 ADORA2A FOXJ3 GALR3 OLFML2B PRKCZ COQ8A VRK1 C1orf146 MRPL38 LMF1 NUAK2 TTYH3 HLA-DMB FSTL4 STAM ATG2A RPRD1A TDRD12 LSAMP CILP2 SH3GL1 HS3ST2 NEURL1 CHN2 UBXN10 DDX18 ZNF311 TMEM150C TENM2 B3GALT1 STK32C MMP2 CLDN6 PDS5B ERICH3 ATAD2 MALL CDK9 B3GNT2 HLA-E ARHGEF26 PLSCR2 UCHL1 PRPF8 CLK4 HEXD IGDCC3 MYO1E UBASH3B SYNGAP1 CCDC70 CTTNBP2 SLC25A10 NFXL1 DDX55 DKK4 ZFHX4 GUSB LTBP2 SLITRK3 TEF NANOS3 FAM167A LRRC71 CMC1 PTX4 NMI ADAP1 MYH6 ADCY5 UCN ERCC5 HOXB8 COL14A1 NADK PIK3C2B XRN2 PRAM1 TMPRSS9 PEBP4 VAT1 FOXB1 CCDC40 CLPTM1 RFLNB LIX1 SST EBF3 HERC2 DHRS13 PPA1 SGTA PLEKHA7 LBX1 CLEC16A RASGRF2 GALNT9 GPR176 INTS1 EPO USP7 CDK4 PSMD8 ZNF775 POU3F2 SETD7 RTL6 GNL1 DECR2 FGF12 TUBGCP2 GJA3 ZNF264 NUS1 FOXN4 SLC1A7 FMNL1 LPCAT1 ROR2 DENND6A SIK3 RTN4RL2 OSBPL10 TBC1D10B PRKCH NOTCH4 ARMC7 SLC67A2 R3HCC1L PLXDC2 MARCKS SGMS1 DUSP1 TAS1R2 FIZ1 ST13 HES2 SLC16A8 CAPZB CES3 ZNF251 ANKS1B UBIAD1 RIMBP2 SEMA5A SORCS2 ASB2 GDPGP1 NOSIP LY6D RBP3 RPS5 USP13 CA3 ZFPM1 ABAT RAF1 DECR1 DMRT3 LIN9 KLHL20 ETV6 TBC1D16 DOC2A FCRL3 KATNBL1 TEC RUNX1 TUBGCP3 DQX1 PGLS SMIM3 FAM241B ECE1 CDK5R1 EFHD1 SLC7A1 GALM KCTD5 ALPI AHSG VTCN1 FASN GP9 SURF2 UBR3 FXYD2 RNF220 SOCS6 NPHP4 TXN SOSTDC1 MMP26 KIF3B ATP9A AVP WSCD1 CPEB1 FABP9 FBXL7 ESD BCAT1 ARSK ZDHHC5 MEAK7 APC2 PHOX2A BAIAP2L1 NELFE LOC728743 FAM180A LDHB DTX1 P2RX1 ERP27 HLA-B LSM10 CAMTA1 COQ7 TMCC2 SERPINB4 GALR1 CCR1 ACKR3 GOLGA3 C2CD5 SEL1L ZC3H12D EGLN1 BMP6 EPAS1 SH3RF3 HLA-C HDLBP FTH1 B4GALNT3 IFI30 TBCD H2AC17 KRABD5 NAPRT DSG2 SOX18 MEGF6 GOLGA4 DGKI PRKAG2 CHGB TRABD HOXC10 CUX2 IL13 RAB3GAP1 CH25H RGPD3 CAPN8 GNG2 TMEM145 PTGDR NDST1 SLC25A42 SREBF2 USP31 OVOL1 UBR4 HECA FNBP1 MORN1 BHMT UQCC4 CLMN SLC45A1 INA NPTX2 MAP4K3 PKD1L1 CREB5 HAPLN4 BICDL2 ERICH1 DCC TTC38 PLEKHO2 STON2 DGKZ SLC10A5 NISCH CGNL1 EVPL KLHL40 SRSF4 TNFSF9 ENDOD1 CYP2J2 NTNG2 OPCML SPATS1 ZNF578 JCAD LMX1B BATF NUBP1 XKR6 TRIM65 ONECUT1 RAB32 CSNK1G1 NQO2 POU2AF2 ANKRD31 OLIG2 NAXD TRIO NXPE1 GREB1L SCGB1D4 FHIP2B ALOX12B KRT32 TRPV3 NPBWR2 CCDC136 GAS2L2 DRC7 GGCT DDX50 KCNH3 TIMP2 TNS3 DIS3L TOX ZNF121 HOXC9 PADI4 FNTB HEMK1 CDCA8 DOCK6 PLEKHH3 SKI TLX2 CELF1 EGFL8 IQSEC1 ABHD16A PRB3 SLC17A2 NUMBL FAM217B IGF1R UBA6 ECEL1 PLXNA2 BORCS5 NID1 ACAD8 KPNA5 ERGIC1 ZBTB47 MOGAT3 GJB2 RAB3B ALX3 TBX6 MT1G PITHD1 BHLHE40 TEX261 ADORA3 S100P CNBD1 UBR1 CERS6 SLC34A3 PRRT1 RRP36 ELF5 KLHL25 CCR7 XYLT2 KIF1C CELF6 MAP2K4 SFPQ BIK CFAP144 LDLR COPZ2 DNAH9 TOGARAM2 BRF1 POLE2 DCUN1D3 TMEM154 B4GALNT1 CSMD1 TENM4 CHMP7 FPR2 ZHX2 HECW2 ALPK3 KCNIP3 SPOCK1 OTUB2 ZNF442 HPCA PPP2R2C GFUS PIN1 SAMD5 FNDC8 TMEM54 PDGFRL C1QL1 GPATCH3 HTRA3 KCNK5 PPP1R35 SIX4 AKAP6 ZNF287 COL18A1 COX19 CD8A TMEM175 IMMP2L HMX2 BSND DNER CYB5R1 PNPLA2 TNR CCDC71 OR10C1 CHUK CFAP251 SEC14L5 BTG2 PRRX2 CACNG4 MBD6 LHX5 CACNB3 ZIC2 ZNF516 CAVIN2 DNAJC8 USP39 EIF2B2 CENPW SMC5 MRPL15 GRK5 LYPLA1 UNK SPIB COL6A1 SGMS2 DCP1B ZFAND3 SLC24A4 HIF1AN CRACDL EVX1 TCERG1L RPL3L NIPAL1 CDH11 GTF2E2 MTARC2 CAMK2N1 COXFA4L2 TMC1 SLU7 CDH3 COL23A1 ADAMTS17 RPL22 P3H3 CFAP77 MED13L ANKH ELFN1 RBM25 TAOK1 CCN5 SNTG2 RPS6KB2 NEMF IQUB C11orf42 EMP3 CES4A UBLCP1 WRAP73 SLITRK5 FANCG SCOC MIGA1 EEFSEC OR1A1 GRAMD2B POFUT3 GRIP2 NOVA2 MGAT4A KIAA0513 DDAH2 CRACR2B EIPR1 TMEM243 EDIL3 TSPAN13 NMT1 MGARP SPSB1 SP9 C6orf132 FIGN SGPP2 BRSK2 AP2A2 MARK4 DUSP5 ABHD6 WDR20 ACSM1 ETF1 CDH15 RGS7 HSD17B11 VWA3B GPC1 GGACT LPAR3 KLHL21 GATB ICAM1 SLC43A2 BICC1 POR CASP10 DNAH17 ABTB3 PRDM13 KCNK3 MAMSTR PRLH STK10 CHMP6 MYOM2 CA14 CCL7 STC2 IGF2BP3 DNAH6 GALNT11 EPOR GTF2H4 SRSF12 CCDC85C CHL1 RNF222 LATS2 CNOT2 LRRFIP1 LASP1 STAB1 NDUFA10 EXOSC4 HTT GARIN5B BOK TOMM6 ADAMTS10 TMEM41A NME5 RHOF FOXK2 RUVBL1 RUNX3 SAMD14 TBC1D22A ZNF444 SRGAP1 RABL3 ELL KNDC1 KCNJ10 PLBD1 TSBP1 C1orf174 PAFAH1B2 P2RX4 POGLUT3 NPBWR1 IPO5 DENND6B PASK LHFPL2 BARHL1 AGGF1 GALNT2 CCDC28A UQCC6 COX5A ENPP7 SLX4 COTL1 TAS2R38 LIMD1 WDR86 GRM4 GALNT10 BTBD2 HOMEZ SLC35B1 FAM32A COPS9 LRP2 OSBP2 MNT DNAJC22 SPATA18 DENND3 FRG1 CD81 WNT9A BMERB1 EIF3A KLHL29 TIMMDC1 NR2F6 HSPB1 EXOC2 IFITM5 TEX19 CCNF CLIC4 PCGF3 SACM1L GPR55 RBP4 SETD2 HAUS5 RNASEH2C SLC16A11 CDH22 CAPZA1 SS18L1 PLA2G2E ZNF831 C1QL2 CTTNBP2NL RANBP10 STX12 NFATC4 PRR4 NANP ICAM3 MON1B SFRP4 SCARA5 LHFPL6 ZBTB46 FARP1 GPR180 TRERF1 ANKRD11 FEV PROKR1 FBXO32 POU5F1 ADAM11 CCL2 CD164L2 CRIM1 MPPE1 ANKRD9 PGM2L1 KRTAP5-7 NPC1 RAC3 DYNC2I1 CARD11 ABHD3 ASB1 METTL16 PAX1 ITPR3 EEF1AKMT1 KCNG4 ALKBH5 KLF7 GLI3 MRPS27 ZMPSTE24 MYBPHL ADA SLX9 STXBP5L DVL1 IRF4 LYSMD4 GALNT13 BLOC1S5 SUFU SH3GLB2 RIN2 SFRP1 PTPRA PCNT SLC7A2 SYT16 DBX2 GJD4 ARL1 ATMIN SLC8A2 LRFN1 ACTN2 TNNC2 YWHAQ VPS18 AMOTL2 RASL11B AK1 ZC3HAV1L WASF3 TSC22D2 GUCA1A SCUBE3 DCPH1 GPR68 HDAC4 COLEC12 VASH1 ISL1 PACSIN1 TBR1 CEP135 DDC DIPK1C TECPR2 CCNP HS3ST4 SLC6A3 TMEM260 PFN1 C18orf32 TARBP1 PGA5 SIK1 COLGALT1 SPRYD3 TLN2 TOR1AIP1 TMEM14A DPF1 FH OR6N1 C5orf47 SLC4A11 ITPKB AP3B1 LIAT1 ADARB2 ACTB HGFAC WDR82 TRIM59 CPA2 CNKSR3 OR1C1 AIG1 HS3ST6 LSM12 ABCB8 RAB13 WDFY1 COL9A3
Column: 13287_2018_1118_MOESM3_ESM.xlsx-myotubes_autosomes-UCSC_REFGENE_NAME

Paper: PMC6332625 (part 2 of 3)
